Paper: PMC11906350 (part 1 of 5)
Source: Rummagene, which extracts columns of genes from supplementary tables. Genes are given as human symbols even where the study used another organism, and not in the table's order.

Column: 41588_2025_2096_MOESM4_ESM.xlsb-Table_9-Supplementary_Table_9_Trans-eQTLs_results
Genes (1757): ABCA1 ABCA13 ABCA2 ABHD2 ABHD3 ABHD4 ABLIM3 ACKR1 ACOT7 ACP1 ACRBP ACSBG1 ACSL6 ACTG1 ACTR3B ACVR1 ADAM28 ADAMTS5 ADAMTSL2 ADAMTSL4 ADCY7 ADGRD1 ADGRG3 ADIPOR1 ADRA2A AFAP1L2 AFF4 AGAP1 AGO4 AGPAT1 AGPAT2 AHSA1 AIF1 AIG1 AIM2 AIP AIRE AK1 AKAP13 AKAP19 AKT1 ALDH1A1 ALDH1A2 ALDH2 ALDH5A1 ALG2 ALOX12 ALOX15B ALOX5AP ALPL AMPD2 ANKRD35 ANKRD37 ANKRD9 ANO10 ANO6 AOC2 AOC3 AP1M1 AP2A1 AP2S1 AP5B1 APBA1 APBB1IP APEH APH1B APOBEC3G APOL1 APOL2 AQP1 AQP10 AQP3 AQP9 ARAP3 ARF3 ARF5 ARG2 ARHGAP1 ARHGAP10 ARHGAP21 ARHGAP45 ARHGAP9 ARHGEF11 ARHGEF12 ARHGEF37 ARHGEF40 ARID3A ARL15 ARPC4 ARRB2 ARRDC2 ARRDC4 ASAP2 ASGR2 ASPH ASPRV1 ASRGL1 ATF5 ATF6 ATF6B ATF7IP2 ATG2A ATP11A ATP11B ATP1A1 ATP2B1 ATP5IF1 ATP6V0A1 ATP6V0B ATP6V1A ATP6V1E2 ATXN1 AVIL AVPR1A AXIN2 AZIN1 AZU1 B2M B3GNT8 B4GALT3 B4GALT5 B9D2 BACH1 BAD BAG1 BAG6 BAMBI BBC3 BBOF1 BCAM BCKDK BCL2A1 BCL2L1 BCL2L15 BCL2L2 BCL3 BCL6 BDH1 BHLHE40 BID BIN2 BIVM BLMH BMERB1 BMI1 BMP2K BMP6 BORCS8 BPGM BPI BRAT1 BRMS1 BROX BST1 BTBD2 BTF3 BTN2A1 BTN2A2 BTN3A1 BTN3A2 BTN3A3 BUD31 C12orf76 C14orf132 C19orf38 C1QB C1RL C1orf116 C1orf198 C1orf87 C2orf68 C2orf92 C3 C4A C4B C5AR2 C9orf72 CA1 CA2 CA4 CABIN1 CABP4 CABP5 CACNA1I CACNA2D3 CACNA2D4 CACNB4 CACNG6 CALCOCO1 CALM1 CALM3 CALR CAMK2N1 CAMP CANX CARMIL3 CARNS1 CASP2 CASP4 CASP5 CASS4 CASTOR2 CASZ1 CAV2 CAVIN2 CBFA2T3 CBL CBX3 CBX4 CBX6 CBX7 CBX8 CCDC124 CCDC149 CCDC28A CCDC71L CCDC92 CCL5 CCN3 CCND1 CCNG2 CCNJL CCNY CD14 CD160 CD163 CD2 CD24 CD248 CD28 CD300A CD300E CD36 CD37 CD53 CD58 CD63 CD74 CD82 CD8B CD8B2 CD93 CD96 CDC14B CDC34 CDC42 CDC42BPB CDC42EP3 CDCA7L CDK19 CDK2AP2 CDKN1B CDKN1C CDS2 CEACAM1 CEACAM19 CEACAM3 CEACAM4 CEACAM6 CEACAM8 CELF3 CEMIP CERCAM CERS2 CFAP119 CFAP161 CFAP263 CFLAR CHD2 CHI3L1 CHIT1 CHRNA2 CHST2 CHST8 CHSY1 CHTF18 CIITA CIMIP5 CISH CIZ1 CKAP4 CKAP5 CKB CLCN3 CLDN5 CLEC1B CLEC2B CLEC4E CLEC5A CLIC1 CLIC6 CLIP1 CLIP2 CLU CMC1 CMTM2 CMTM3 CMTM5 CNBP CNEP1R1 CNN1 CNOT1 CNOT12 CNP CNPPD1 CNPY4 CNST CNTNAP3C COA1 COA8 COL10A1 COL13A1 COL17A1 COL24A1 COL9A2 COLEC12 COLQ COPE CORO1B COTL1 CPD CPEB2 CPNE2 CPNE7 CPPED1 CR1 CR1L CRACDL CREB1 CREB3L2 CREB5 CRISP3 CROCC2 CRTAM CSDC2 CSF1 CSF2RB CSF3R CSGALNACT1 CSGALNACT2 CSNK1A1 CTDSP1 CTDSP2 CTDSPL CTNNA1 CTNND1 CTSD CTSE CTSG CTSZ CTTN CUX2 CXCL5 CXCL6 CXCL8 CXCR1 CYB5R3 CYFIP2 CYP1B1 CYP21A2 CYP2S1 CYP4F3 CYRIB CYTH4 CYTIP CYYR1 DAAM2 DAB2 DAZAP2 DCAF12 DCAF6 DCLRE1A DCTN4 DCUN1D4 DDIAS DEDD2 DEF8 DEFA3 DEFA4 DEGS2 DENND10 DENND2B DENND2C DENND3 DGAT2 DGCR2 DGKG DHRS13 DHRS3 DHRS9 DHX32 DICER1 DIPK1B DLEU7 DMTN DNAAF4 DNAH10 DNAH6 DNAI3 DNAJB12 DNAJB2 DNAJB5 DNAJB9 DNAJC3 DNAJC4 DNM2 DNM3 DOCK2 DOCK4 DOK1 DOK3 DOK4 DPCD DPEP2 DPEP3 DPM2 DRC12 DSC1 DSC2 DSN1 DTHD1 DTX1 DUSP13B DUSP22 DUSP5 DUSP6 DUSP8 DYTN E2F1 E2F3 ECE1 ECSIT ECT2 EEF1D EEPD1 EFCAB14 EFHD2 EGF EGLN1 EGR2 EHBP1L1 EHD1 EHD3 EID3 EIF1 EIF1B EIF5AL1 ELANE ELAPOR2 ELOB ELOVL1 EMB EMC3 EMID1 EMP1 ENKUR ENO2 ENPP3 ENTPD1 ENTPD6 EPHA2 EPHB2 EPHX1 EPS15L1 EPS8 ERBB2 EREG ERG ERN1 ERV3-1 ESAM ESPN ETS2 EVI2A EXOC3L1 EXOC3L2 EXTL3 F11R F13A1 F2R FADS1 FAHD1 FAHD2A FAHD2B FAM133B FAM204A FAM234B FAM32A FAM3C FAM53C FAM81B FASTKD5 FAXDC2 FBP1 FBXL13 FBXL20 FBXO9 FBXW7 FCAR FCER1A FCGR1A FCHO1 FERMT3 FEZ1 FFAR2 FGD4 FGL2 FGR FHDC1 FIBCD1 FKBP1A FKBP1B FKBP1C FKBP8 FLOT1 FLOT2 FLT1 FLVCR1 FNIP1 FOLR2 FOXD4 FOXN3 FPR1 FPR2 FRAT2 FRMD3 FRMD4B FRY FSD1 FSTL1 FTL FURIN FUS FXYD6 FZD2 FZD5 G0S2 GAB1 GABARAPL1 GADD45A GALM GALNT14 GALNT3 GALNT7 GAPT GAPVD1 GAS7 GBGT1 GBP1 GBP2 GBP4 GBP5 GCC1 GCLM GCSAML GEM GET3 GFRA2 GFUS GGT5 GHRL GLIPR2 GLRX GLUL GMFG GMPR GNA12 GNAL GNAQ GNAS GNG11 GNG2 GNS GOLGA7 GOLM2 GOT1 GP1BA GP6 GPANK1 GPAT2 GPAT3 GPCPD1 GPR155 GPR162 GPR65 GPR84 GPR85 GPR88 GPX3 GRAMD1A GRAMD1C GRAP2 GRHL1 GRK6 GRN GSPT1 GSR GSTA4 GUCY1A1 GUCY1B1 GUCY2D GUK1 GYPB GYPC GZMK H1-0 H1-2 H2AC11 H2AC13 H2AC15 H2AC6 H2AC8 H2BC11 H2BC12 H2BC17 H2BC18 H2BC21 H2BC4 H2BC5 H2BC6 H2BC8 H2BC9 H3-7 H3C10 H3C2 H4C4 H4C8 HACL2 HAUS5 HCAR2 HCAR3 HCK HDAC5 HDAC7 HDC HDGFL3 HEATR5A HECW2 HEMGN HERPUD2 HES4 HEXIM2 HEY1 HGD HIF1A HIVEP2 HLA-A HLA-B HLA-C HLA-DMA HLA-DMB HLA-DOA HLA-DPA1 HLA-DPB1 HLA-DQA1 HLA-DQB1 HLA-DQB2 HLA-DRA HLA-DRB1 HLA-DRB5 HLA-E HLA-F HM13 HMBS HMG20B HMGB2 HMGN4 HMOX1 HNRNPC HOMER3 HOPX HPSE HRH2 HS1BP3 HSDL2 HSH2D HSP90B1 HSPA13 HSPA1A HSPA5 HSPA8 HSPB1 HSPH1 HTRA3 HYCC2 HYOU1 ICAM1 IDI1 IER3 IFI27 IFIT1 IFIT1B IFITM1 IFITM2 IFITM3 IFNAR1 IFNGR1 IFT140 IGF2R IGFBP2 IGSF23 IGSF9B IL17RA IL1B IL1RAP IL1RN IL2RB IL6R IMPA2 INAFM2 INHBA INKA2 INPP5D INPPL1 INSYN2B IPO11 IQCE IRAG1 IRAG2 IRAK3 IRF2BPL IRF8 IRS1 IRS2 ISCA1 ITGA2B ITGA5 ITGAM ITGB3 ITGB4 ITGB5 ITGB7 ITLN1 ITPK1 JAK3 JAM3 JAML JDP2 JMJD1C JUNB KANK2 KANK3 KATNBL1 KBTBD7 KCND3 KCNE3 KCNH2 KCNH3 KCNJ15 KCNJ2 KCNK10 KCNK13 KCNK7 KCNS1 KCTD3 KDM1B KDM5B KEL KIAA0040 KIAA0319 KIAA0319L KIAA0930 KIAA1671 KIF19 KIF20B KIF21B KIF22 KIF3C KIF5C KIF7 KIFC3 KIR2DL3 KIR2DL4 KLC3 KLF1 KLHDC8A KLHDC8B KLHL35 KLHL5 KLRB1 KLRF1 KNDC1 KPNB1 KRAS KREMEN1 KRT79 KXD1 LAMB2 LARP1B LAT2 LBR LCN2 LCP2 LDB1 LDB2 LDHD LDLR LEFTY1 LETM2 LGALS3BP LGALSL LGR6 LILRA4 LIMD2 LIMK2 LIMS1 LIPC LITAF LMBRD1 LMNB2 LMTK2 LOC102723475 LOC102723996 LOC102724023 LOC102724159 LOC102724200 LOC102724428 LOC102724560 LOC102724594 LOC122455342 LOC124904411 LPAR6 LPCAT2 LRFN1 LRG1 LRPAP1 LRRC26 LRRC37A3 LRRFIP1 LRRN3 LST1 LTA LTA4H LTB4R LTBP1 LTBR LTF LYL1 LYNX1 LYPD2 LYSMD2 MACROH2A2 MADCAM1 MAFF MAFG MAL MAML2 MAN1A2 MAN2A2 MANSC1 MAP1A MAP1B MAP1LC3B2 MAP2K3 MAP2K6 MAP3K11 MAP3K2 MAP3K3 MAP3K7CL MAP4K2 MAPK1 MAPK13 MAPK14 MAPK8IP1 MAPKAPK3 MARCHF2 MARCKS MARCKSL1 MARF1 MARK2 MATN2 MBP MCCD1 MCEMP1 MCF2L2 MCOLN2 MCTP2 MCU MCUR1 MED30 MED6 MEF2A MEF2C MEGF9 MEIS1 METTL2A METTL4 MFAP3L MFNG MFSD12 MGAM MGAT4B MGLL MGST1 MICAL2 MICU1 MIF4GD MINDY1 MKNK2 MKRN1 MKRN3 MLC1 MLLT1 MMAB MMADHC MMD MME MMP14 MMP8 MMP9 MMRN1 MPEG1 MPIG6B MPL MPO MPP2 MPZL1 MRAS MRC2 MS4A2 MS4A3 MS4A4A MS4A6A MS4A7 MSANTD3 MSLN MSRB1 MSRB3 MTCH1 MTG2 MTHFS MTMR11 MTSS2 MTURN MXD1 MXD3 MXD4 MYBPH MYCT1 MYEOV MYL4 MYL6 MYL9 MYLK MYO1F MYO5A MYO7A MYO9B MYRF N4BP1 NAA60 NAB1 NACC1 NAMPT NAV3 NBN NBPF15 NBPF26 NBPF9 NCF1 NCF4 NCK2 NCKAP1L NCOA4 NDFIP1 NDFIP2 NECTIN1 NEDD9 NEIL1 NEK3 NELFCD NEURL1 NEURL1B NEXN NFAM1 NFATC2 NFIA NFIL3 NFIX NFKB1 NFKB2 NFKBIA NFKBIZ NHSL3 NID1 NKAPL NLRC4 NLRP12 NLRX1 NOA1 NOTCH1 NOTCH2 NPEPPS NPIPB4 NPIPB5 NPL NPM3 NPRL3 NPTXR NR1D1 NR1D2 NR1H3 NRCAM NREP NRGN NRXN2 NT5C2 NT5C3A NT5DC4 NT5M NUDT1 NUFIP2 NUGGC NUMB NUP214 NUTF2 OAZ1 OAZ2 ODC1 OGDH OGFRL1 OLAH OLFM4 OLR1 OPLAH OPTN OR2B6 OSBP2 OSBPL11 OSBPL1A OSGIN2 OSM OTX1 OXTR P2RX1 P2RY1 P2RY12 P2RY13 P4HB PACSIN2 PADI4 PAK1 PAQR5 PAQR7 PAQR9 PARD3 PARD6G PARVB PARVG PBX2 PC PCDH12 PCDH9 PCGF5 PCOLCE2 PCP2 PCSK6 PCYT1A PDCD10 PDE2A PDE4B PDE9A PDGFRB PDIA3 PDIA6 PDK2 PDXK PEA15 PEAR1 PELI1 PELI2 PELI3 PELO PF4 PFDN5 PFKFB4 PGD PGLS PGLYRP1 PGM2 PGP PHC2 PHF24 PHF3 PHKB PHOSPHO1 PI3 PIGB PILRA PIM3 PINK1 PIP4P2 PISD PITPNM1 PKN1 PLA2G7 PLAAT1 PLAAT4 PLAG1 PLAUR PLBD1 PLCH1 PLD3 PLD4 PLEKHG3 PLEKHG4 PLEKHH2 PLEKHJ1 PLEKHO1 PLEKHO2 PLIN4 PLIN5 PLK3 PLVAP PMP22 PNKD PNMA1 PNPLA1 PODN POGLUT2 POLL POLR2A POLR2C POP1 PPBP PPDPF PPL PPM1A PPM1N PPP1CB PPP1R12B PPP1R18 PPP2R5B PPP3R1 PPTC7 PRAM1 PRCP PRDX5 PRKAG2 PRKAR1A PRKAR2B PRKCD PRKD1 PRKDC PROS1 PRR13 PRR7 PRRG4 PRRT4 PRSS23 PRUNE1 PSMB8 PSMB9 PSME3 PSTPIP1 PTAFR PTCRA PTEN PTGER3 PTGIR PTGS1 PTGS2 PTMS PTPN20 PTPRF PTPRJ PTPRN2 PTPRS PVALB PVR PWWP3A PXN PYGB QPCT R3HDM4 RAB11A RAB18 RAB20 RAB27B RAB37 RAB43 RAB6B RABL2A RAD21 RADIL RAF1 RALGAPA2 RALY RAMACL RAMP1 RAP1B RAPGEF2 RASGRP4 RASSF3 RBM22 RBM23 RBM38 RBM45 RBP7 RBX1 RCSD1 REG4 RELB RELT REPIN1 RETN RETREG2 REV1 RFNG RGL4 RGS10 RGS18 RGS19 RGS2 RHBDD1 RHEX RHOB RHOBTB1 RHOF RHOQ RHOU RIC3 RILP RILPL1 RIPK4 RIPOR2 RIPOR3 RIT1 RLF RNASE3 RNF10 RNF11 RNF123 RNF13 RNF149 RNF187 RNF19B RNF208 RNF44 RNFT2 RPA1 RPH3A RPL15 RPL18A RPL21 RPL23 RPL30 RPL32 RPL35 RPL37A RPL38 RPL3L RPL4 RPL41 RPL6 RPLP1 RPS11 RPS12 RPS15 RPS19 RPS20 RPS6KA1 RRBP1 RTN1 RTN2 RTN4RL2 RUBCNL RUNDC3A RXRA S100A6 S100A8 S1PR3 SACK1A SAMD1 SAMD14 SAMD4A SAMHD1 SASH1 SAV1 SBF2 SBK1 SCAMP5 SCARF1 SCD SCGB1C1 SCGB1C2 SCN1B SCYL1 SDC2 SDCBP2 SEC11C SEC13 SEC22B SEC24C SEC24D SEC61A1 SEC61B SECTM1 SELENOK SELP SELPLG SEMA3B SEMA4B SEPTIN4 SERF2 SERPINB2 SERPINE1 SERPINF1 SERPING1 SESN2 SETDB1 SETX SEZ6L SF3A1 SFRP2 SFRP5 SGK1 SGTA SH2B2 SH2D3C SH3BGRL2 SH3BP1 SH3BP5 SH3BP5L SH3GLB1 SHARPIN SHD SHE SHISA4 SHISA5 SHISA7 SHROOM1 SIAE SIAH2 SIGLEC7 SIGLEC9 SIPA1L1 SIPA1L2 SIRPA SIRT6 SLA SLBP SLC11A1 SLC14A1 SLC15A4 SLC16A1 SLC18A3 SLC19A1 SLC25A23 SLC25A39 SLC25A44 SLC26A8 SLC2A1 SLC2A4 SLC2A5 SLC31A2 SLC33A1 SLC38A12 SLC3A2 SLC43A2 SLC47A1 SLC4A1 SLC4A10 SLC6A12 SLC6A4 SLC6A6 SLC6A9 SLC7A7 SLC8A1 SLC8A3 SLC8B1 SLCO4C1 SLFN11 SLPI SMC4 SMIM24 SMIM3 SMIM5 SMPD1 SNAP23 SNCA SND1 SNN SNRPA1 SNTB1 SNX10 SNX18 SNX21 SORBS2 SORCS3 SORT1 SOS2 SOX6 SP2 SPARC SPCS3 SPDYC SPG21 SPINT1 SPOCD1 SPON2 SPPL2A SPSB3 SPSB4 SPTB SPTBN4 SPTSSB SQLE SQSTM1 SRC SREBF2 SRGAP2B SRGAP2C SRPK1 SRPK2 SRSF8 SSBP2 SSH2 SSTR3 SSX2IP ST13 ST3GAL1 ST3GAL2 ST3GAL4 ST6GALNAC2 ST6GALNAC4 ST8SIA4 STAB1 STAT5A STAT5B STIP1 STK24 STK38 STK38L STK40 STON2 STRADB STT3A STX11 STX5 STXBP1 STXBP5 SULF2 SULT1B1 SUSD6 SV2B SVIL SYCP2 SYK SYNGR2 SYNM SYT11 SYTL1 TACC3 TAF7 TAMALIN TANGO2 TAP1 TAP2 TARM1 TAS1R3 TBC1D10C TBC1D12 TBC1D14 TBL1XR1 TBXA2R TCF20 TCF7L2 TCN1 TDP2 TDRP TECPR2 TENT4A TET3 TEX9 TFPI2 TFR2 TGFA TGFBI TGFBR2 TGM2 THBD THEM5 THEMIS2 TIAM2 TIE1 TIGD3 TIMP2 TIPE2 TKT TLCD4 TLR2 TLR3 TLR6 TM2D2 TM4SF19 TM9SF2 TMBIM1 TMC1 TMC5 TMCC1 TMCC2 TMCC3 TMED10 TMEM106C TMEM121B TMEM123 TMEM140 TMEM14C TMEM154 TMEM158 TMEM167B TMEM222 TMEM231 TMEM237 TMEM38A TMEM40 TMEM70 TMEM91 TMEM92 TMOD2 TMPRSS5 TMTC2 TMX4 TNFAIP2 TNFAIP3 TNFAIP6 TNFRSF10C TNFRSF11A TNFRSF12A TNFRSF1A TNFRSF1B TNFRSF21 TNFRSF8 TNFRSF9 TNFSF13B TNFSF4 TNIP1 TNK2 TNXB TOPORS TP53I11 TP53I3 TP53INP2 TP53TG3D TPD52L2 TPPP3 TPSAB1 TRAF3 TRAM1 TRAPPC2B TRAPPC3L TREM1 TREML1 TREML2 TRIM13 TRIM22 TRIM24 TRIM40 TRIM7 TRIM8 TRPM4 TRPM6 TSC22D1 TSC22D4 TSPAN2 TSPAN31 TSPAN9 TSPOAP1 TTC9 TTLL4 TUBA1A TUBA1B TUBA1C TUBA4A TUBB1 TUBB8 TUBB8B TUFT1 TUT7 TXNIP TXNRD1 TYK2 TYW1B UBA52 UBALD2 UBB UBE2F UBE2J1 UBE2L6 UBE2O UBN1 UBOX5 UBXN10 UBXN4 UBXN6 ULK1 UNC119 UNC119B UPF1 UPP1 UQCR11 UQCRHL USB1 USF2 USP12 USP14 USP15 USP46 USP48 VASP VAV1 VCAN VDAC3 VENTX VEPH1 VIL1 VMO1 VMP1 VN1R1 VPS37B VPS51 VPS8 VSIR VTI1B VWCE VWF WASF2 WDFY3 WDFY4 WIPF1 WLS WNK2 WNT10A WNT5B XBP1 XKR7 XPNPEP1 XPO6 YBX1 YKT6 YOD1 YPEL4 YPEL5 YWHAQ YY1AP1 ZBTB34 ZBTB47 ZC3H12A ZFP36 ZFP82 ZFYVE1 ZG16B ZIK1 ZMAT2 ZMIZ1 ZNF106 ZNF107 ZNF112 ZNF134 ZNF135 ZNF138 ZNF14 ZNF154 ZNF160 ZNF18 ZNF211 ZNF217 ZNF222 ZNF224 ZNF229 ZNF230 ZNF256 ZNF257 ZNF264 ZNF274 ZNF281 ZNF285 ZNF300 ZNF304 ZNF316 ZNF320 ZNF329 ZNF347 ZNF354C ZNF367 ZNF385A ZNF385D ZNF391 ZNF415 ZNF416 ZNF417 ZNF418 ZNF419 ZNF439 ZNF440 ZNF471 ZNF483 ZNF486 ZNF487 ZNF506 ZNF514 ZNF530 ZNF543 ZNF544 ZNF547 ZNF548 ZNF549 ZNF551 ZNF555 ZNF556 ZNF577 ZNF578 ZNF585B ZNF595 ZNF606 ZNF607 ZNF608 ZNF610 ZNF626 ZNF649 ZNF658 ZNF66 ZNF665 ZNF667 ZNF671 ZNF675 ZNF677 ZNF681 ZNF683 ZNF687 ZNF701 ZNF710 ZNF718 ZNF727 ZNF737 ZNF746 ZNF763 ZNF772 ZNF773 ZNF776 ZNF787 ZNF80 ZNF814 ZNF835 ZNF841 ZNF844 ZNF85 ZNF875 ZNF90 ZNF91 ZNF93 ZNFX1 ZNG1A ZNG1F ZSCAN18 ZSCAN29

Column: 41588_2025_2096_MOESM4_ESM.xlsb-Table_9-Unnamed_1
Genes (1746): ABCA1 ABCA13 ABCA2 ABHD2 ABHD3 ABHD4 ABLIM3 ACKR1 ACOT7 ACP1 ACRBP ACSBG1 ACSL6 ACTG1 ACTR3B ACVR1 ADAM28 ADAMTS5 ADAMTSL2 ADAMTSL4 ADCY7 ADGRD1 ADGRG3 ADIPOR1 ADRA2A AFAP1L2 AFF4 AGAP1 AGO4 AGPAT1 AGPAT2 AHSA1 AIF1 AIG1 AIM2 AIP AIRE AK1 AKAP13 AKAP19 AKT1 ALDH1A1 ALDH1A2 ALDH2 ALDH5A1 ALG2 ALOX12 ALOX15B ALOX5AP ALPL AMPD2 ANKRD35 ANKRD37 ANKRD9 ANO10 ANO6 AOC2 AOC3 AP1M1 AP2A1 AP2S1 AP5B1 APBA1 APBB1IP APEH APH1B APOBEC3G APOL1 APOL2 AQP1 AQP10 AQP3 AQP9 ARAP3 ARF3 ARF5 ARG2 ARHGAP1 ARHGAP10 ARHGAP21 ARHGAP9 ARHGEF11 ARHGEF12 ARHGEF37 ARHGEF40 ARID3A ARL15 ARPC4 ARRB2 ARRDC2 ARRDC4 ASAP2 ASGR2 ASPH ASPRV1 ASRGL1 ATF5 ATF6 ATF6B ATF7IP2 ATG2A ATP11A ATP11B ATP1A1 ATP2B1 ATP5IF1 ATP6V0A1 ATP6V0B ATP6V1A ATP6V1E2 ATXN1 AVIL AVPR1A AXIN2 AZIN1 AZU1 B2M B3GNT8 B4GALT3 B4GALT5 B9D2 BACH1 BAD BAG1 BAG6 BAMBI BBC3 BBOF1 BCAM BCKDK BCL2A1 BCL2L1 BCL2L15 BCL2L2 BCL3 BCL6 BDH1 BHLHE40 BID BIN2 BIVM BLMH BMERB1 BMI1 BMP2K BMP6 BORCS8 BPGM BPI BRAT1 BRMS1 BROX BST1 BTBD2 BTF3 BTN2A1 BTN2A2 BTN3A1 BTN3A2 BTN3A3 BUD31 C12orf76 C14orf132 C19orf38 C1QB C1RL C1orf116 C1orf198 C1orf87 C2orf68 C2orf92 C3 C4A C4B C5AR2 C9orf72 CA1 CA2 CA4 CABIN1 CABP4 CABP5 CACNA1I CACNA2D3 CACNA2D4 CACNB4 CACNG6 CALCOCO1 CALM1 CALM3 CALR CAMK2N1 CAMP CANX CARMIL3 CARNS1 CASP2 CASP4 CASP5 CASS4 CASTOR2 CASZ1 CAV2 CAVIN2 CBFA2T3 CBL CBX3 CBX4 CBX6 CBX7 CBX8 CCDC124 CCDC149 CCDC28A CCDC71L CCDC92 CCL5 CCN3 CCND1 CCNG2 CCNJL CCNY CD14 CD160 CD163 CD2 CD24 CD248 CD28 CD300A CD300E CD36 CD37 CD53 CD58 CD63 CD74 CD82 CD8B CD8B2 CD93 CD96 CDC14B CDC34 CDC42 CDC42BPB CDC42EP3 CDCA7L CDK19 CDK2AP2 CDKN1B CDKN1C CDS2 CEACAM1 CEACAM19 CEACAM3 CEACAM4 CEACAM6 CEACAM8 CELF3 CEMIP CERCAM CERS2 CFAP119 CFAP161 CFAP263 CFLAR CHD2 CHI3L1 CHIT1 CHRNA2 CHST2 CHST8 CHSY1 CHTF18 CIITA CIMIP5 CISH CIZ1 CKAP4 CKAP5 CKB CLCN3 CLDN5 CLEC1B CLEC2B CLEC4E CLEC5A CLIC1 CLIC6 CLIP1 CLIP2 CLU CMC1 CMTM2 CMTM3 CMTM5 CNBP CNEP1R1 CNN1 CNOT1 CNOT12 CNP CNPPD1 CNPY4 CNST CNTNAP3C COA1 COA8 COL10A1 COL13A1 COL17A1 COL24A1 COL9A2 COLEC12 COLQ COPE CORO1B COTL1 CPD CPEB2 CPNE2 CPNE7 CPPED1 CR1 CR1L CRACDL CREB1 CREB3L2 CREB5 CRISP3 CROCC2 CRTAM CSDC2 CSF1 CSF2RB CSF3R CSGALNACT1 CSGALNACT2 CSNK1A1 CTDSP1 CTDSP2 CTDSPL CTNNA1 CTNND1 CTSD CTSE CTSG CTSZ CTTN CUX2 CXCL5 CXCL6 CXCL8 CXCR1 CYB5R3 CYFIP2 CYP1B1 CYP21A2 CYP2S1 CYP4F3 CYRIB CYTH4 CYTIP CYYR1 DAAM2 DAB2 DAZAP2 DCAF12 DCAF6 DCLRE1A DCTN4 DCUN1D4 DDIAS DEDD2 DEF8 DEFA3 DEFA4 DEGS2 DENND10 DENND2B DENND2C DENND3 DGAT2 DGCR2 DGKG DHRS13 DHRS3 DHRS9 DHX32 DICER1 DIPK1B DLEU7 DMTN DNAAF4 DNAH10 DNAH6 DNAI3 DNAJB12 DNAJB2 DNAJB5 DNAJB9 DNAJC3 DNAJC4 DNM2 DNM3 DOCK2 DOCK4 DOK1 DOK3 DOK4 DPCD DPEP2 DPEP3 DPM2 DRC12 DSC1 DSC2 DSN1 DTHD1 DTX1 DUSP22 DUSP5 DUSP6 DUSP8 DYTN E2F1 E2F3 ECE1 ECSIT ECT2 EEF1D EEPD1 EFCAB14 EFHD2 EGF EGLN1 EGR2 EHBP1L1 EHD1 EHD3 EID3 EIF1 EIF1B EIF5AL1 ELANE ELAPOR2 ELOB ELOVL1 EMB EMC3 EMID1 EMP1 ENKUR ENO2 ENPP3 ENTPD1 ENTPD6 EPHA2 EPHB2 EPHX1 EPS15L1 EPS8 ERBB2 EREG ERG ERN1 ERV3-1 ESAM ESPN ETS2 EVI2A EXOC3L1 EXOC3L2 EXTL3 F11R F13A1 F2R FADS1 FAHD1 FAHD2A FAHD2B FAM133B FAM204A FAM234B FAM32A FAM3C FAM53C FAM81B FASTKD5 FAXDC2 FBP1 FBXL13 FBXL20 FBXO9 FBXW7 FCAR FCER1A FCGR1A FCHO1 FERMT3 FEZ1 FFAR2 FGD4 FGL2 FGR FHDC1 FIBCD1 FKBP1A FKBP1B FKBP1C FKBP8 FLOT1 FLOT2 FLT1 FLVCR1 FNIP1 FOLR2 FOXD4 FOXN3 FPR1 FPR2 FRAT2 FRMD3 FRMD4B FRY FSD1 FSTL1 FTL FURIN FUS FXYD6 FZD2 FZD5 G0S2 GAB1 GABARAPL1 GADD45A GALM GALNT14 GALNT3 GALNT7 GAPT GAPVD1 GBGT1 GBP1 GBP2 GBP4 GBP5 GCC1 GCLM GCSAML GEM GET3 GFRA2 GFUS GGT5 GHRL GLIPR2 GLRX GLUL GMFG GMPR GNA12 GNAL GNAQ GNAS GNG11 GNG2 GNS GOLGA7 GOLM2 GOT1 GP1BA GP6 GPANK1 GPAT2 GPAT3 GPCPD1 GPR155 GPR162 GPR65 GPR84 GPR85 GPR88 GPX3 GRAMD1A GRAMD1C GRAP2 GRHL1 GRK6 GRN GSPT1 GSR GSTA4 GUCY1A1 GUCY1B1 GUCY2D GUK1 GYPB GYPC GZMK H1-0 H1-2 H2AC11 H2AC13 H2AC15 H2AC6 H2AC8 H2BC11 H2BC12 H2BC17 H2BC18 H2BC21 H2BC4 H2BC5 H2BC6 H2BC8 H2BC9 H3-7 H3C10 H3C2 H4C4 H4C8 HACL2 HAUS5 HCAR2 HCAR3 HCK HDAC5 HDAC7 HDC HDGFL3 HEATR5A HECW2 HEMGN HERPUD2 HES4 HEXIM2 HEY1 HGD HIF1A HIVEP2 HLA-A HLA-B HLA-C HLA-DMA HLA-DMB HLA-DOA HLA-DPA1 HLA-DPB1 HLA-DQA1 HLA-DQB1 HLA-DQB2 HLA-DRA HLA-DRB1 HLA-DRB5 HLA-E HLA-F HM13 HMBS HMG20B HMGB2 HMGN4 HMOX1 HNRNPC HOMER3 HOPX HPSE HRH2 HS1BP3 HSDL2 HSH2D HSP90B1 HSPA13 HSPA1A HSPA5 HSPA8 HSPB1 HSPH1 HTRA3 HYCC2 HYOU1 ICAM1 IDI1 IER3 IFI27 IFIT1 IFIT1B IFITM1 IFITM2 IFITM3 IFNAR1 IFNGR1 IFT140 IGF2R IGFBP2 IGSF23 IGSF9B IL17RA IL1B IL1RAP IL1RN IL2RB IL6R IMPA2 INAFM2 INHBA INKA2 INPP5D INPPL1 INSYN2B IPO11 IQCE IRAG1 IRAG2 IRAK3 IRF2BPL IRF8 IRS1 IRS2 ISCA1 ITGA2B ITGA5 ITGAM ITGB3 ITGB4 ITGB5 ITGB7 ITLN1 ITPK1 JAK3 JAM3 JAML JDP2 JMJD1C JUNB KANK2 KANK3 KATNBL1 KBTBD7 KCND3 KCNE3 KCNH2 KCNH3 KCNJ15 KCNJ2 KCNK10 KCNK13 KCNK7 KCNS1 KCTD3 KDM1B KDM5B KEL KIAA0040 KIAA0319 KIAA0319L KIAA0930 KIAA1671 KIF19 KIF20B KIF21B KIF22 KIF3C KIF5C KIF7 KIFC3 KIR2DL3 KIR2DL4 KLC3 KLF1 KLHDC8A KLHDC8B KLHL35 KLHL5 KLRB1 KLRF1 KNDC1 KPNB1 KRAS KREMEN1 KRT79 KXD1 LAMB2 LARP1B LAT2 LBR LCN2 LCP2 LDB1 LDB2 LDHD LDLR LEFTY1 LETM2 LGALS3BP LGALSL LGR6 LILRA4 LIMD2 LIMK2 LIMS1 LIPC LITAF LMBRD1 LMNB2 LMTK2 LOC102723475 LOC102724023 LOC102724594 LPAR6 LPCAT2 LRFN1 LRG1 LRPAP1 LRRC26 LRRC37A3 LRRFIP1 LRRN3 LST1 LTA LTA4H LTB4R LTBP1 LTBR LTF LYL1 LYNX1 LYPD2 LYSMD2 MACROH2A2 MADCAM1 MAFF MAFG MAL MAML2 MAN1A2 MAN2A2 MANSC1 MAP1A MAP1B MAP1LC3B2 MAP2K3 MAP2K6 MAP3K11 MAP3K2 MAP3K3 MAP3K7CL MAP4K2 MAPK1 MAPK13 MAPK14 MAPK8IP1 MAPKAPK3 MARCHF2 MARCKS MARCKSL1 MARF1 MARK2 MATN2 MBP MCCD1 MCEMP1 MCF2L2 MCOLN2 MCTP2 MCU MCUR1 MED30 MED6 MEF2A MEF2C MEGF9 MEIS1 METTL2A METTL4 MFAP3L MFNG MFSD12 MGAM MGAT4B MGLL MGST1 MICAL2 MICU1 MIF4GD MINDY1 MKNK2 MKRN1 MKRN3 MLC1 MLLT1 MMAB MMADHC MMD MME MMP14 MMP8 MMP9 MMRN1 MPEG1 MPIG6B MPL MPO MPP2 MPZL1 MRAS MRC2 MS4A2 MS4A3 MS4A4A MS4A6A MS4A7 MSANTD3 MSLN MSRB1 MSRB3 MTCH1 MTG2 MTHFS MTMR11 MTSS2 MTURN MXD1 MXD3 MXD4 MYBPH MYCT1 MYEOV MYL4 MYL6 MYL9 MYLK MYO1F MYO5A MYO7A MYO9B MYRF N4BP1 NAA60 NAB1 NACC1 NAMPT NAV3 NBN NBPF15 NBPF26 NBPF9 NCF1 NCF4 NCK2 NCKAP1L NCOA4 NDFIP1 NDFIP2 NECTIN1 NEDD9 NEIL1 NEK3 NELFCD NEURL1 NEURL1B NEXN NFAM1 NFATC2 NFIA NFIL3 NFIX NFKB1 NFKB2 NFKBIA NFKBIZ NHSL3 NID1 NKAPL NLRC4 NLRP12 NLRX1 NOA1 NOTCH1 NOTCH2 NPEPPS NPIPB3 NPIPB4 NPIPB5 NPL NPM3 NPRL3 NPTXR NR1D1 NR1D2 NR1H3 NRCAM NREP NRGN NRXN2 NT5C2 NT5C3A NT5DC4 NT5M NUDT1 NUFIP2 NUGGC NUMB NUP214 NUTF2 OAZ1 OAZ2 ODC1 OGDH OGFRL1 OLAH OLFM4 OLR1 OPLAH OPTN OR2B6 OSBP2 OSBPL11 OSBPL1A OSGIN2 OSM OTX1 OXTR P2RX1 P2RY1 P2RY12 P2RY13 P4HB PACSIN2 PADI4 PAK1 PAQR5 PAQR7 PAQR9 PARD3 PARD6G PARVB PARVG PBX2 PC PCDH12 PCDH9 PCGF5 PCOLCE2 PCP2 PCSK6 PCYT1A PDCD10 PDE2A PDE4B PDE9A PDGFRB PDIA3 PDIA6 PDK2 PDXK PEA15 PEAR1 PELI1 PELI2 PELI3 PELO PF4 PFDN5 PFKFB4 PGD PGLS PGLYRP1 PGM2 PGP PHC2 PHF24 PHF3 PHKB PHOSPHO1 PI3 PIGB PILRA PIM3 PINK1 PIP4P2 PISD PITPNM1 PKN1 PLA2G7 PLAAT1 PLAAT4 PLAG1 PLAUR PLBD1 PLCH1 PLD3 PLD4 PLEKHG3 PLEKHH2 PLEKHJ1 PLEKHO1 PLEKHO2 PLIN4 PLIN5 PLK3 PLVAP PMP22 PNKD PNMA1 PNPLA1 PODN POGLUT2 POLL POLR2A POLR2C POP1 PPBP PPDPF PPL PPM1A PPM1N PPP1CB PPP1R12B PPP1R18 PPP2R5B PPP3R1 PPTC7 PRAM1 PRCP PRDX5 PRKAG2 PRKAR1A PRKAR2B PRKCD PRKD1 PRKDC PROS1 PRR13 PRR7 PRRG4 PRRT4 PRSS23 PRUNE1 PSMB8 PSMB9 PSME3 PSTPIP1 PTAFR PTCRA PTEN PTGER3 PTGIR PTGS1 PTGS2 PTMS PTPN20 PTPRF PTPRJ PTPRN2 PTPRS PVALB PVR PWWP3A PXN PYGB QPCT R3HDM4 RAB11A RAB18 RAB20 RAB27B RAB37 RAB43 RAB6B RABL2A RAD21 RADIL RAF1 RALGAPA2 RALY RAMACL RAMP1 RAP1B RAPGEF2 RASGRP4 RASSF3 RBM22 RBM23 RBM38 RBM45 RBP7 RBX1 RCSD1 REG4 RELB RELT REPIN1 RETN RETREG2 REV1 RFNG RGL4 RGS10 RGS18 RGS19 RGS2 RHBDD1 RHEX RHOB RHOBTB1 RHOF RHOQ RHOU RIC3 RILP RILPL1 RIPK4 RIPOR2 RIPOR3 RIT1 RLF RNASE3 RNF10 RNF11 RNF123 RNF13 RNF149 RNF187 RNF19B RNF208 RNF44 RNFT2 RPA1 RPH3A RPL15 RPL18A RPL21 RPL23 RPL30 RPL32 RPL35 RPL37A RPL38 RPL3L RPL4 RPL41 RPL6 RPLP1 RPS11 RPS12 RPS15 RPS19 RPS20 RPS6KA1 RRBP1 RTN1 RTN2 RTN4RL2 RUBCNL RUNDC3A RXRA S100A6 S100A8 S1PR3 SACK1A SAMD1 SAMD14 SAMD4A SAMHD1 SASH1 SAV1 SBF2 SBK1 SCAMP5 SCARF1 SCD SCGB1C1 SCGB1C2 SCN1B SCYL1 SDC2 SDCBP2 SEC11C SEC13 SEC22B SEC24C SEC24D SEC61A1 SEC61B SECTM1 SELENOK SELP SELPLG SEMA3B SEMA4B SEPTIN4 SERF2 SERPINB2 SERPINE1 SERPINF1 SERPING1 SESN2 SETDB1 SETX SEZ6L SF3A1 SFRP2 SFRP5 SGK1 SGTA SH2B2 SH2D3C SH3BGRL2 SH3BP1 SH3BP5 SH3BP5L SH3GLB1 SHARPIN SHD SHE SHISA4 SHISA5 SHISA7 SHROOM1 SIAE SIAH2 SIGLEC7 SIGLEC9 SIPA1L1 SIPA1L2 SIRPA SIRT6 SLA SLBP SLC11A1 SLC14A1 SLC15A4 SLC16A1 SLC18A3 SLC19A1 SLC25A23 SLC25A39 SLC25A44 SLC26A8 SLC2A1 SLC2A4 SLC2A5 SLC31A2 SLC33A1 SLC38A12 SLC3A2 SLC43A2 SLC47A1 SLC4A1 SLC4A10 SLC6A12 SLC6A4 SLC6A6 SLC6A9 SLC7A7 SLC8A1 SLC8A3 SLC8B1 SLCO4C1 SLFN11 SLPI SMC4 SMIM24 SMIM3 SMIM5 SMPD1 SNAP23 SNCA SND1 SNN SNRPA1 SNTB1 SNX10 SNX18 SNX21 SOD2 SORBS2 SORCS3 SORT1 SOS2 SOX6 SP2 SPARC SPCS3 SPDYC SPG21 SPINT1 SPOCD1 SPON2 SPPL2A SPSB3 SPSB4 SPTB SPTSSB SQLE SQSTM1 SRC SREBF2 SRGAP2B SRGAP2C SRPK1 SRPK2 SRSF8 SSBP2 SSH2 SSTR3 SSX2IP ST13 ST3GAL1 ST3GAL2 ST3GAL4 ST6GALNAC2 ST6GALNAC4 ST8SIA4 STAB1 STAT5A STAT5B STIP1 STK24 STK38 STK38L STK40 STON2 STRADB STT3A STX11 STX5 STXBP1 STXBP5 SULF2 SULT1B1 SUSD6 SV2B SVIL SYCP2 SYK SYNGR2 SYNM SYT11 SYTL1 TACC3 TAF7 TAMALIN TANGO2 TAP1 TAP2 TARM1 TAS1R3 TBC1D10C TBC1D12 TBC1D14 TBL1XR1 TBXA2R TCF20 TCF7L2 TCN1 TDP2 TDRP TECPR2 TENT4A TET3 TEX9 TFPI2 TFR2 TGFA TGFBI TGFBR2 TGM2 THBD THEM5 THEMIS2 TIAM2 TIE1 TIGD3 TIMP2 TIPE2 TKT TLCD4 TLR2 TLR3 TLR6 TM2D2 TM4SF19 TM9SF2 TMBIM1 TMC1 TMC5 TMCC1 TMCC2 TMCC3 TMED10 TMEM106C TMEM121B TMEM123 TMEM140 TMEM14C TMEM154 TMEM158 TMEM167B TMEM222 TMEM231 TMEM237 TMEM38A TMEM40 TMEM70 TMEM91 TMEM92 TMOD2 TMPRSS5 TMTC2 TMX4 TNFAIP2 TNFAIP3 TNFAIP6 TNFRSF10C TNFRSF11A TNFRSF12A TNFRSF1A TNFRSF1B TNFRSF21 TNFRSF8 TNFRSF9 TNFSF13B TNFSF4 TNIP1 TNK2 TNXB TOPORS TP53I11 TP53I3 TP53INP2 TP53TG3D TPD52L2 TPPP3 TPSAB1 TRAF3 TRAM1 TRAPPC2B TRAPPC3L TREM1 TREML1 TREML2 TRIM13 TRIM22 TRIM24 TRIM40 TRIM7 TRIM8 TRPM4 TRPM6 TSC22D1 TSC22D4 TSPAN2 TSPAN31 TSPAN9 TSPOAP1 TTC9 TTLL4 TUBA1A TUBA1B TUBA1C TUBA4A TUBB1 TUBB8 TUBB8B TUFT1 TUT7 TXNIP TXNRD1 TYK2 TYW1B UBA52 UBALD2 UBB UBE2F UBE2J1 UBE2L6 UBE2O UBN1 UBOX5 UBXN10 UBXN4 UBXN6 ULK1 UNC119 UNC119B UPF1 UPP1 UQCR11 UQCRHL USB1 USF2 USP12 USP14 USP15 USP46 USP48 VASP VAV1 VCAN VDAC3 VENTX VEPH1 VIL1 VMO1 VMP1 VN1R1 VPS37B VPS51 VPS8 VSIR VTI1B VWCE VWF WASF2 WDFY3 WDFY4 WIPF1 WLS WNK2 WNT10A WNT5B XBP1 XKR7 XPNPEP1 XPO6 YBX1 YKT6 YOD1 YPEL4 YPEL5 YWHAQ YY1AP1 ZBTB34 ZBTB47 ZC3H12A ZFP36 ZFP82 ZFYVE1 ZG16B ZIK1 ZMAT2 ZMIZ1 ZNF106 ZNF107 ZNF112 ZNF117 ZNF134 ZNF135 ZNF138 ZNF14 ZNF154 ZNF160 ZNF18 ZNF211 ZNF217 ZNF222 ZNF224 ZNF229 ZNF230 ZNF257 ZNF264 ZNF274 ZNF281 ZNF285 ZNF300 ZNF316 ZNF320 ZNF329 ZNF347 ZNF354C ZNF367 ZNF385A ZNF385D ZNF391 ZNF415 ZNF416 ZNF417 ZNF418 ZNF419 ZNF439 ZNF440 ZNF471 ZNF483 ZNF486 ZNF487 ZNF506 ZNF514 ZNF530 ZNF543 ZNF544 ZNF547 ZNF548 ZNF549 ZNF551 ZNF555 ZNF556 ZNF577 ZNF578 ZNF585B ZNF595 ZNF606 ZNF607 ZNF608 ZNF610 ZNF626 ZNF649 ZNF658 ZNF66 ZNF665 ZNF667 ZNF671 ZNF675 ZNF677 ZNF681 ZNF683 ZNF687 ZNF701 ZNF710 ZNF718 ZNF727 ZNF737 ZNF746 ZNF763 ZNF772 ZNF773 ZNF776 ZNF787 ZNF80 ZNF814 ZNF835 ZNF841 ZNF844 ZNF85 ZNF875 ZNF90 ZNF91 ZNF93 ZNFX1 ZNG1A ZNG1F ZSCAN18 ZSCAN29

Column: 41588_2025_2096_MOESM4_ESM.xlsb-Table_11-Unnamed_1
Genes (141): ABCA2 ABHD3 ABI1 ACRBP ACTN1 ADGRG3 AIF1 ANAPC1 ANKRD36C ANKRD44 ARHGAP26 ARRB2 ASAP1 BAG6 BAZ2B BCL2L1 BET1L BNIP3L BTN2A1 BTN3A1 BTN3A2 BTN3A3 CCDC88B CCHCR1 CCNDBP1 CCNY CD82 CD8B2 CDYL CEACAM8 CMTM5 CSF3R DDX11 DMTN DUSP22 DYSF EHBP1L1 ELOVL5 EMC3 ENTPD6 ERBIN ESPN ETS1 FAM133B FKBP8 FPR1 FYB1 GBP2 HCK HDGF HLA-B HLA-C HLA-DQB1 HLA-DQB2 HLA-DRA HLA-DRB1 HLA-DRB5 HMGN4 HSD17B7 HSPA9 IDI1 IFI27 JAML KCNJ15 KIAA0319L KLF3 LCN2 LGALS3 LOC102724023 LPCAT1 LST1 MACROH2A1 MAN1A2 MAP4K4 MARK2 MBOAT2 METTL2A MLH3 MTURN MYL12A NBPF12 NBPF14 NBPF20 NBPF26 NCOA4 NIN NINJ1 NPIPB11 NPIPB12 NPIPB13 NPIPB3 NPIPB4 NPIPB5 NUMB NUTF2 NUTM2B OPTN PACSIN2 PCID2 PDLIM7 PF4 PGLS PHF21A PICALM PINK1 POLL PPBP PPP1R9B PROK2 RAB10 RAB37 RABGAP1L RACK1 RARA RNF5 RPIA SEC62 SGK1 SH3BP5 SIGLEC7 SLC25A37 SLC2A1 SPI1 SPTB SRGAP2 SRGAP2B STX3 STXBP5 TAOK3 TMEM70 TPM3 TRIM26 TYW1 VCL WASHC1 ZNF552 ZNF814 ZNG1A ZNG1B ZNG1E ZNG1F
